Paper: PMC12716779
Source: Rummagene, which extracts columns of genes from supplementary tables. Genes are given as human symbols even where the study used another organism, and not in the table's order.

Column: pone.0337731.s003.xlsx-Sheet1-GENES
Genes (132): ABL1 ATAD5 ATM ATR BAP1 BARD1 BLM BRCA1 BRCA2 BRCC3 BRIP1 CDC14B CDK12 CDK5 CDK7 CHEK1 CHEK2 DDB1 DMC1 DNASE1L2 DNMT3A DUT EME1 EME2 ERCC1 ERCC4 ERCC8 ESCO1 ESCO2 FAAP20 FAAP24 FANCA FANCB FANCC FANCD2 FANCE FANCF FANCG FANCI FANCL FANCM FEN1 G2E3 GADD45A GEN1 GTF2H3 HELLS HUS1 INIP INO80D IPMK KAT5 LIG3 LIG4 MAD2L2 MAPK12 MCM2 MCM3 MCM6 MDC1 MMS22L MNAT1 MND1 MSH3 MUS81 NAMPT NAP1L1 NBN PALB2 PARP1 PLK3 PNKP POLB POLD3 POLH POLK POLM POLQ POLR2F PRMT6 PSMC3IP PTEN RAD21 RAD23B RAD50 RAD51 RAD51B RAD51C RAD51D RAD52 RAD54B RAD54L RBBP8 RECQL4 REV3L RFC2 RNF168 RPA1 RRM1 RRM2B SHPRH SLX4 SMARCA2 SMARCA5 SMARCAL1 SMC3 SMG1 SPO11 SSRP1 STK36 SUMO1 TENT4A TEX11 TIMELESS TOP2B TOP3A TOPBP1 TP53BP1 UBA1 UBE2A UBE2N UNG USP1 USP10 USP7 WRN XAB2 XRCC2 XRCC3 XRCC4 XRCC6 ZSWIM7

Column: pone.0337731.s008.xlsx-TS5-Tag
Genes (2163): ABCA13 ABCB4 ABCC3 ABCC8 ABCG8 ABHD14A ACADL ACOT12 ACSL6 ACSM2B ACSS3 ACTA2 ACTG2 ACTL6B ACTL7B ACTN1 ACY3 ADAM11 ADAM12 ADAM19 ADAM29 ADAM33 ADAMDEC1 ADAMTS1 ADAMTS14 ADAMTS15 ADAMTS18 ADAMTS20 ADAMTS3 ADAMTS7 ADAMTSL4 ADARB2 ADCYAP1R1 ADGB ADH4 ADHFE1 ADM ADM2 ADPRH AEBP1 AFAP1L1 AFF2 AFP AGTR1 AGXT2 AHNAK2 AHR AIPL1 AJUBA AKAP12 AKR1B10 AKR1C1 AKR1C3 ALCAM ALDH2 ALDH3A1 ALDH5A1 ALDOC ALK ALKBH7 ALOX12B ALOX5AP ALPK1 ALPK2 ALPK3 ALX4 AMER3 AMH AMHR2 AMIGO2 AMZ1 ANG ANGPT1 ANGPT2 ANGPTL2 ANGPTL4 ANKK1 ANKRD2 ANKRD24 ANKRD30BL ANKRD34C ANKRD53 ANKRD55 ANKRD66 ANKUB1 ANO3 ANO6 ANO9 ANPEP ANTXR2 ANXA1 ANXA2 ANXA5 AOX1 AP1M2 APCDD1L APLN APOA1 APOA5 APOBEC3B APOBEC3C APOBEC3D APOBEC3G APOC2 APOE APOL1 APOL4 APOL6 AQP5 AQP7 AQP9 ARAP3 ARHGAP18 ARHGAP29 ARHGAP44 ARHGDIG ARHGEF39 ARL11 ARL2 ARL3 ARL4C ARL9 ARPP21 ARSI ARSJ ART1 ASB13 ASB5 ASIC1 ASIC4 ASPDH ASPG ASPHD1 ASPM ASPN ATCAY ATF3 ATOH8 ATP1A3 ATP1A4 ATP2B2 ATP2B3 ATP6V0A1 ATP6V0D2 AURKA AURKB AVIL AVP AVPR1A B3GALT2 B3GAT2 B3GNT5 B3GNT7 BACE2 BANK1 BARD1 BARX1 BCAN BCAT1 BCL2A1 BCL2L12 BCL3 BCR BDKRB2 BEST4 BEX1 BEX2 BFSP2 BGN BHLHA9 BID BIRC3 BIRC5 BMP2 BMP5 BNC2 BPIFB2 BPIFB4 BRINP1 BRIP1 BRS3 BSN BTBD17 BTBD19 BTK BTN2A2 BUB1 BUB1B C1QL3 C1S C2CD4A C5AR1 C6 C7 CA1 CA10 CA11 CA12 CA3 CA4 CA7 CA9 CABP1 CABP4 CACNA1I CACNA2D3 CACNG2 CACNG3 CACNG5 CADM2 CALD1 CALHM1 CALHM3 CALN1 CALU CALY CAMK1G CAMK2A CAMK4 CAMKV CAMSAP3 CAPG CAPN5 CAPN6 CAPN9 CAPSL CARD16 CARTPT CASP1 CASP4 CASP5 CASP6 CASP7 CASP8 CASQ1 CATSPER4 CAV1 CAV2 CBLN1 CBLN2 CCDC122 CCDC150 CCDC18 CCDC63 CCDC8 CCDC85B CCDC89 CCK CCKBR CCL2 CCL20 CCL26 CCL8 CCNA2 CCNB1 CCNB2 CCR1 CCR2 CCR4 CCR5 CCR7 CCS CD101 CD109 CD163 CD2 CD200R1 CD209 CD226 CD248 CD274 CD276 CD28 CD300E CD300LB CD300LG CD36 CD38 CD3E CD4 CD40LG CD44 CD48 CD58 CD69 CD70 CD72 CD74 CD80 CD8A CD8B CD93 CD96 CDC20 CDC25C CDC42BPG CDC45 CDC6 CDCA2 CDCA3 CDCA4 CDCA7 CDCA7L CDCA8 CDCP1 CDH18 CDH19 CDH22 CDH9 CDHR1 CDHR4 CDK1 CDK2 CDK3 CDK4 CDK5R2 CDK6 CDKN2A CDKN2C CDKN3 CEBPA CEBPB CEBPD CELF4 CELF5 CELSR1 CEND1 CENPA CENPE CENPF CENPI CENPK CEP112 CEP135 CEP55 CFAP144 CFC1 CFH CFHR1 CFI CHAD CHCHD6 CHGB CHI3L1 CHI3L2 CHIC2 CHN1 CHODL CHP2 CHRDL2 CHRM1 CHRM4 CHRNA1 CHRNA2 CHRNA4 CHRNA6 CHRNA9 CHRNB2 CHRNB3 CHST1 CHST2 CHST6 CHSY1 CIB3 CIDEA CIITA CIMAP3 CISH CKAP2L CKB CKMT1A CKMT1B CLCF1 CLDN1 CLDN18 CLDN9 CLEC12A CLEC18B CLEC1B CLEC2L CLEC4F CLEC5A CLEC7A CLEC9A CLIC4 CLPSL1 CLPSL2 CLSPN CLVS1 CLVS2 CMTM5 CMYA5 CNGA3 CNGB1 CNN2 CNN3 CNNM1 CNPY1 CNR1 CNRIP1 CNTN6 CNTNAP3B COL11A1 COL12A1 COL13A1 COL14A1 COL15A1 COL18A1 COL1A1 COL1A2 COL21A1 COL26A1 COL27A1 COL3A1 COL4A1 COL4A2 COL4A6 COL5A1 COL5A2 COL6A1 COL6A2 COL6A3 COL6A5 COL8A1 COL8A2 COL9A3 COLEC12 COMP COMTD1 CORO6 COX4I1 COX4I2 CP CPA3 CPA4 CPA6 CPE CPLX1 CPLX2 CPM CPNE5 CPNE7 CPNE9 CPQ CPVL CPXM2 CR1 CR2 CRB2 CREB3L3 CREG2 CRH CRISPLD1 CRTAC1 CRTAM CRY2 CRYM CRYZ CSDC2 CSF2RB CSMD3 CST1 CST7 CSTA CTDSP2 CTHRC1 CTNNA3 CTSC CTSS CTSZ CTXN1 CTXN3 CUX2 CXCL1 CXCL10 CXCL11 CXCL6 CXCL9 CXCR2 CXCR4 CXCR6 CXXC4 CYFIP2 CYP17A1 CYP19A1 CYP1B1 CYP27B1 CYP46A1 CYP4A11 CYP4A22 CYTIP CYTL1 D2HGDH DACH2 DAND5 DAO DAPL1 DCAF4L2 DCBLD2 DCN DCXR DDC DDIT4L DDN DDR2 DDX25 DEGS2 DENND2D DEPDC1 DEPDC1B DES DEXI DGCR6 DGKB DGKK DHH DHRS2 DHRS4L2 DHRS7C DIRAS2 DIRAS3 DISP2 DKK1 DLGAP1 DLGAP3 DLGAP5 DLK1 DLL3 DLX2 DMBX1 DMP1 DMRTA1 DMRTA2 DMTN DNAAF3 DNAH11 DNAH9 DNAJB13 DNAJC22 DNASE1L2 DOCK2 DOK2 DOK3 DOK6 DPP4 DPY19L1 DPYD DRAXIN DRC1 DRD5 DRGX DRP2 DSC3 DSCAM DSCAML1 DSE DSG2 DSPP DTHD1 DTL DUSP1 DUSP26 DUSP4 DUSP5 DUSP6 DYRK3 E2F7 E2F8 EBF2 EBF3 ECE1 ECM2 ECSIT ECT2 EDF1 EDN2 EEF1A2 EFCAB12 EFEMP1 EFEMP2 EFHC2 EFNB2 EGFL6 EGFLAM EGFR EGR1 EGR2 EIF3L EIF4E1B ELAVL2 ELF4 ELF5 ELK3 ELN EMB EME1 EMILIN1 EMILIN2 EMILIN3 EMP1 EMP3 EN1 ENHO ENPEP ENPP1 EPHA10 EPHA2 EPHA3 EPHB2 EPSTI1 ERC2 ERCC6L EREG ERP27 ESCO2 ESM1 ESPL1 ESPNL ESR2 ETFB ETNPPL EVA1A EVC EVC2 EXD3 EXO1 EXOSC4 EXTL1 EYA1 EYA4 F13A1 F2 F2RL2 F3 F5 FABP5 FABP6 FADS6 FAIM2 FAM110B FAM110C FAM111B FAM114A1 FAM131C FAM133A FAM13C FAM163B FAM180A FAM187B FAM20A FAM216B FAM81A FAM81B FAM89B FANCI FAP FAS FASLG FAU FBLIM1 FBLL1 FBLN2 FBLN5 FBLN7 FBN3 FBXL15 FBXL16 FBXO39 FBXO40 FBXO44 FBXW4 FCER1G FCGR2A FCGR2B FCGR3A FCHSD1 FCN1 FCRL6 FERMT1 FEZF1 FGF12 FGF13 FGF17 FGF7 FGF8 FGFBP2 FGFBP3 FGFRL1 FGL2 FHAD1 FHDC1 FILIP1L FKBP10 FKBP9 FLNA FLNC FLRT1 FMOD FN1 FNDC1 FNDC3B FOS FOSL1 FOSL2 FOXA1 FOXB1 FOXD3 FOXD4L5 FOXJ1 FOXM1 FPR1 FPR2 FPR3 FRA10AC1 FREM2 FRMPD1 FRMPD4 FRRS1 FRZB FSBP FSD1 FSTL1 FSTL5 FUT9 FXYD2 FXYD6 FXYD7 FZD1 FZD5 FZD6 FZD7 G0S2 GAB3 GABRA1 GABRA3 GABRA4 GABRA5 GABRB2 GABRB3 GABRD GABRE GABRG1 GABRG2 GABRR2 GAD2 GADD45A GADD45G GADD45GIP1 GAGE10 GAL GALNT13 GALNT3 GALNT4 GALNT5 GALR3 GAMT GAPT GAS1 GAS2L2 GAS2L3 GBE1 GBP1 GBP2 GBP3 GBP5 GCAT GCH1 GCNT1 GCOM1 GDA GDAP1L1 GDF10 GDF15 GEM GFRA1 GFRA4 GGTLC2 GHRH GINS4 GJA3 GJB2 GJB6 GJC1 GJD2 GJD3 GLI1 GLIPR1 GLIS1 GLIS3 GLP1R GLRA1 GLRA3 GLUD1 GMNC GNAL GNAT2 GNAZ GNG12 GNG5 GNG8 GNS GOLGA8K GP9 GPNMB GPR141 GPR148 GPR157 GPR17 GPR171 GPR183 GPR21 GPR26 GPR6 GPR61 GPR65 GPR82 GPR84 GPR85 GPRC5A GPX7 GPX8 GRAMD1B GRAP GRAP2 GRB14 GRIA2 GRIA4 GRIFIN GRIK2 GRIN1 GRIN2B GRIN2C GRIN3A GRM1 GRPR GSAP GSDMA GSG1 GSX2 GTSE1 GZMA HABP2 HAMP HAND2 HAPLN1 HAS2 HBG2 HBQ1 HBZ HCAR1 HCAR2 HCAR3 HCN1 HCRT HDAC10 HDC HELB HELZ2 HERC5 HES2 HES4 HES6 HFE HGD HGF HIC1 HIF3A HILPDA HIP1R HIPK4 HJURP HK2 HK3 HLA-DRB5 HLF HMCN2 HMGA2 HMGB2 HMGCLL1 HMMR HMOX1 HMX1 HNF4A HORMAD2 HOXA1 HOXA10 HOXA11 HOXA2 HOXA3 HOXA4 HOXA5 HOXA7 HOXA9 HOXB13 HOXB2 HOXB3 HOXB4 HOXB5 HOXB6 HOXB7 HOXB8 HOXB9 HOXC10 HOXC11 HOXC13 HOXC6 HOXC8 HOXC9 HOXD10 HOXD11 HOXD13 HOXD3 HOXD4 HOXD8 HOXD9 HP HPCA HPCAL4 HPD HPR HPSE2 HRH3 HRH4 HS3ST3A1 HS3ST3B1 HS3ST4 HSF2BP HSPA6 HSPB6 HSPB7 HSPG2 HTR1A HTR1E HTR2A HTR2C HTR3B HTR3E HTR5A HTR6 HTRA3 HTRA4 IBSP ICAM1 ICOS IDO1 IER5L IFI16 IFI30 IFI44 IFITM1 IFITM3 IFNL1 IFT56 IGDCC3 IGF2 IGF2BP1 IGF2BP2 IGF2BP3 IGFALS IGFBP2 IGFBP3 IGFBP5 IGFBP7 IGFN1 IGSF21 IKBIP IKBKE IKZF3 IL10 IL10RA IL11 IL13RA2 IL15 IL17D IL18RAP IL1A IL1B IL1R1 IL1R2 IL1RAP IL1RN IL22RA1 IL2RA IL2RB IL2RG IL36G IL4I1 IL4R IL6 IL7 IL7R IL9 INA INPP5J INSM2 INSRR IPCEF1 IQGAP1 IQGAP2 IQGAP3 IRAK2 IRF1 IRX5 ISG20 ISL2 ISM1 ITGA1 ITGA10 ITGA11 ITGA2 ITGA3 ITGA4 ITGA5 ITGA7 ITGAD ITGB1 ITGB2 ITGBL1 ITK ITPKA ITPRIP ITPRIPL1 ITPRIPL2 IZUMO2 JAK3 JPH3 JPH4 JUN JUNB KANK2 KATNAL2 KCNAB1 KCNB1 KCNB2 KCNC1 KCNC2 KCNE1 KCNE3 KCNE4 KCNG3 KCNH3 KCNH7 KCNIP2 KCNIP3 KCNJ11 KCNJ15 KCNJ3 KCNJ4 KCNJ6 KCNK3 KCNK5 KCNK7 KCNMB3 KCNN1 KCNN2 KCNN4 KCNS1 KCNV1 KCTD16 KCTD4 KDELR3 KHDC3L KHNYN KIAA0040 KIAA1755 KIF11 KIF12 KIF14 KIF18A KIF18B KIF20A KIF21B KIF23 KIF25 KIF2C KIF4A KISS1R KLF1 KLF17 KLF6 KLHDC3 KLHDC7A KLHDC7B KLHDC8A KLHL25 KLHL35 KLHL4 KLK5 KLK7 KLRC2 KMO KNTC1 KPNA2 KRT16 KRT7 KRT75 KRT80 KRT83 KRTDAP KSR2 KYNU L1CAM LAMA2 LAMA4 LAMB1 LAMB4 LAMC1 LAMP3 LAMTOR4 LASP1NB LAT2 LATS2 LBH LBX1 LCAT LCN1 LCN9 LCNL1 LCP2 LCTL LDLRAD2 LEFTY2 LGALS3 LGR6 LGSN LHFPL5 LHX3 LHX5 LIF LIMS2 LIN28A LINGO1 LINGO4 LIPG LMNB1 LMX1A LOX LOXL1 LOXL2 LOXL3 LOXL4 LPIN3 LPO LRGUK LRIG3 LRIT2 LRRC15 LRRC18 LRRC2 LRRC20 LRRC25 LRRC32 LRRC38 LRRC66 LRRC9 LRRIQ1 LRRN4 LRRN4CL LRRTM4 LTBP1 LTBP2 LTF LUM LUZP2 LYZ LYZL4 LZTS1 MAB21L1 MAB21L2 MAB21L3 MACC1 MACROD1 MAD2L1 MAFF MAFK MAGEB17 MAL2 MALL MAN1C1 MAOB MAP1LC3C MAP3K19 MAP3K7CL MAP3K8 MAP7D2 MAPK8IP2 MARCO MARVELD1 MARVELD3 MAST1 MATK MB MBNL3 MBOAT1 MCAM MCF2 MCHR2 MCM10 MCM2 MCM8 MCMDC2 MCOLN2 MCOLN3 MCTP2 MDM2 MEDAG MELK MEOX2 MESP1 MEST MET METTL1 METTL16 MFAP2 MFAP4 MFAP5 MGARP MGP MIA MKI67 MKX MLPH MMAB MMD2 MMP1 MMP10 MMP14 MMP19 MMP2 MMP7 MMP9 MMRN1 MN1 MND1 MOCOS MOGAT3 MOV10L1 MOXD1 MPPED1 MPST MPZL2 MPZL3 MRC2 MREG MRPL12 MRPL28 MRPL54 MS4A1 MS4A4A MS4A4E MS4A6A MS4A7 MSN MSR1 MSRB2 MSX2 MT3 MTFP1 MTMR11 MTTP MUC17 MUSK MVD MX1 MX2 MXRA5 MYADML2 MYBL2 MYBPH MYD88 MYH7 MYH9 MYL12A MYL3 MYL9 MYO16 MYO1B MYO1E MYO1G MYO5B MYO7A MYOD1 MYOF MYT1L MZT2A MZT2B NAA10 NABP1 NAMPT NAP1L2 NAPB NAT2 NBL1 NCAPG NCAPH NCF1 NCF2 NCR3LG1 NDC80 NDRG2 NDST4 NDUFB10 NDUFB11 NDUFB7 NDUFB9 NDUFV1 NECAB1 NECAB2 NEFL NEFM NEGR1 NEIL3 NEK2 NEK6 NEUROD2 NEUROD4 NEUROD6 NEXN NFAM1 NFATC2 NFE2L3 NFKBIZ NGB NGEF NGFR NHLH1 NID1 NID2 NKAIN4 NKD1 NKX1-2 NKX2-1 NKX2-5 NKX3-2 NKX6-1 NKX6-3 NLRC5 NLRP11 NMB NMI NMNAT2 NNMT NOD1 NODAL NOG NOS2 NOTCH3 NOX4 NOXA1 NPIPB6 NPM2 NPNT NPPA NPR3 NPTX2 NR1H4 NR2E3 NRGN NRK NRP1 NRSN1 NRXN1 NSG2 NSMCE1 NSUN7 NT5C1A NTHL1 NTNG2 NTS NTSR2 NUAK2 NUF2 NUP62CL NUSAP1 NUTM1 NYAP2 OAS1 OAS2 OAS3 OASL OCIAD2 ODF1 ODF4 OIP5 OLFM3 OLFM4 OLFML1 OLFML2A OLFML2B OLIG1 OLIG2 OPHN1 OPLAH OPTC OR1K1 OR51E1 OR51E2 ORC1 OSBPL3 OSM OSMR OSR1 OSR2 OTOG OTOGL OTP OTX1 OVOL2 OXT OXTR P2RX5 P2RX6 P2RY10 P2RY2 P2RY6 P4HA2 P4HA3 PABPC4L PACSIN1 PANX2 PANX3 PAPPA2 PARD6A PARP15 PARP9 PARPBP PAX3 PBK PBX3 PCBP3 PCDH11Y PCDHGA11 PCOLCE PCOLCE2 PCSK1N PCSK2 PDCD1LG2 PDE1A PDE1B PDE2A PDGFA PDGFD PDIA2 PDIA4 PDIA5 PDLIM1 PDLIM3 PDLIM4 PDPN PDZK1IP1 PEA15 PELI3 PET117 PGLYRP2 PHEX PHYHIP PHYHIPL PI15 PI3 PIANP PID1 PIK3CG PIK3R5 PINLYP PITX1 PITX2 PITX3 PIWIL3 PKIB PLA2G2A PLA2G4A PLA2G4E PLA2G5 PLA2R1 PLAC9 PLAT PLAU PLAUR PLBD1 PLCB1 PLEK PLEK2 PLEKHA4 PLEKHG1 PLEKHG4 PLEKHG4B PLEKHG6 PLEKHN1 PLEKHS1 PLIN2 PLIN3 PLK3 PLK4 PLK5 PLOD2 PLP2 PLS3 PLSCR1 PLVAP PMVK PNCK PNMA3 PNMA6A PODXL2 POLD1 POLQ POLR2F PON1 PON3 POPDC1 POSTN POU4F1 PPFIA3 PPIC PPIF PPP1R1A PPP1R3B PPP2R2C PPY PQBP1 PRB2 PRC1 PRDM13 PRELID2 PRF1 PRICKLE3 PRKAR1B PRKCB PRKCG PRLHR PRMT8 PRODH2 PROKR2 PROM1 PROS1 PRR16 PRR22 PRRX2 PRSS23 PRSS3 PRSS41 PSD PSG11 PSMB11 PSRC1 PSTPIP1 PTER PTF1A PTGER2 PTGER4 PTGFRN PTGIR PTGS2 PTH1R PTH2 PTPN22 PTPN7 PTPRN PTPRT PTTG1 PTX3 PXDNL PYDC1 PYGL PYHIN1 PYY RAB26 RAB32 RAB33A RAB34 RAB38 RAB3A RAB3C RAB42 RAB6B RAC2 RAC3 RAD51AP1 RAD54B RAG1 RALYL RAMP1 RANBP17 RAPGEF4 RARRES1 RARRES2 RASEF RASGEF1C RASGRF1 RASL10A RASSF10 RASSF5 RASSF9 RBBP8NL RBFOX1 RBFOX3 RBM46 RBM47 RBMS1 RBP1 RBP4 RCAN1 RCAN3 RCOR2 RD3 RDH10 RDH5 REEP2 REEP6 RELL1 REN REPS2 RESP18 REST RFTN1 RFX8 RGMB RGR RGS1 RGS13 RGS16 RGS22 RGS4 RGS7BP RGS9 RHBDL3 RHOH RHOJ RHPN2 RIBC2 RIMS1 RIMS2 RIMS3 RIPPLY2 RNASE2 RND1 RND2 RND3 RNF208 ROPN1L ROR1 ROR2 RPH3A RPL13 RPL17 RPL18A RPL21 RPL24 RPL26 RPL27A RPL3 RPL32 RPL34 RPL36 RPL37A RPL38 RPL3L RPL4 RPL9 RPLP1 RPLP2 RPRM RPS12 RPS15A RPS19BP1 RPS21 RPS24 RPS28 RPS29 RPS3 RPS3A RPSA RRM2 RS1 RSPH4A RTN1 RTN2 RTN4R RTN4RL1 RUMY2 RUMY4 RUNDC3A RUNX1 RUNX2 RUNX3 RXFP1 RXRG RYR3 S100A10 S100A11 S100A3 S100A4 S100A8 S100A9 S1PR3 SAA2 SACK1A SACK1D SACK1G SAMD9 SAMD9L SAMSN1 SAPCD2 SASH3 SCAMP5 SCAND1 SCD SCEL SCG3 SCGB1D2 SCGB3A1 SCIN SCN2A SCN2B SCN3B SCN4A SCN7A SCNN1B SCRT2 SDC1 SDHAF2 SDR16C5 SEC24D SEC61G SECTM1 SEL1L3 SELL SELP SEMA3A SEMA3D SEMA3F SEMA6B SERINC2 SERP2 SERPINA3 SERPINA5 SERPINB2 SERPINE1 SERPING1 SERPINH1 SERPINI1 SERTM1 SEZ6L SEZ6L2 SFN SFRP2 SFRP4 SFTPA2 SFTPC SFTPD SGSM1 SH2D1A SH2D2A SH2D4A SH2D5 SH3GL2 SHANK2 SHC1 SHC2 SHCBP1 SHD SHISA7 SHOX2 SHROOM3 SIGLEC1 SIGLEC7 SIGLEC9 SIRPB1 SIRPB2 SIRPG SIT1 SIX2 SIX5 SIX6 SKA3 SLA SLAMF1 SLAMF6 SLAMF7 SLAMF8 SLAMF9 SLC10A3 SLC10A6 SLC11A1 SLC12A5 SLC14A2 SLC15A2 SLC16A3 SLC17A7 SLC17A8 SLC17A9 SLC18A3 SLC1A2 SLC1A4 SLC1A5 SLC1A6 SLC22A6 SLC22A8 SLC22A9 SLC23A3 SLC24A4 SLC25A18 SLC25A19 SLC25A41 SLC25A43 SLC25A48 SLC26A2 SLC26A7 SLC2A10 SLC30A3 SLC32A1 SLC34A2 SLC35D3 SLC35G3 SLC37A2 SLC38A4 SLC47A2 SLC4A2 SLC5A1 SLC5A12 SLC5A5 SLC5A9 SLC6A17 SLC6A6 SLC6A7 SLC7A14 SLC7A4 SLC8A2 SLC8A3 SLC9A2 SLC9C2 SLFN12 SLFN12L SLITRK1 SLITRK4 SLITRK5 SLN SMC4 SMCP SMIM10 SMIM18 SMOC1 SMPD3 SNAI1 SNAI2 SNAP25 SNAP91 SNCB SNCG SNTG1 SNX20 SNX22 SOCS2 SOCS3 SOD3 SOHLH1 SOWAHB SOX8 SP100 SP140L SP6 SP8 SPACA3 SPAG17 SPAG4 SPATA17 SPATA18 SPDYC SPHKAP SPINK1 SPOCD1 SPON2 SPP1 SPRED3 SPRN SPRY1 SPRY2 SPRY4 SPTBN2 SRD5A2 SRGN SRPX2 SRRM3 SRRM4 SSC5D SST SSTR1 SSTR2 SSTR3 SSTR4 SSTR5 ST14 ST6GAL2 ST8SIA3 ST8SIA4 STAB1 STAC STAP1 STARD10 STC1 STEAP1 STEAP3 STIL STK32B STK32C STMN2 STMN4 STOX1 STX11 STX1B STXBP1 STYK1 SULF1 SULT4A1 SUSD2 SUSD5 SV2B SVIL SVOP SWAP70 SYCE1 SYDE1 SYN1 SYN2 SYNC SYNGR3 SYNPR SYT1 SYT10 SYT13 SYT15 SYT4 SYT5 TAC1 TAGLN TAGLN2 TAGLN3 TBC1D10A TBC1D21 TBPL2 TBR1 TBX15 TBX19 TBX4 TBX5 TCEAL2 TCL1A TCP11 TEAD2 TEAD3 TEAD4 TECTB TEF TEKT1 TES TESPA1 TEX101 TEX22 TEX26 TFAP2B TFCP2L1 TFEC TFF3 TFPI TFPI2 TGFB2 TGFBI TGFBR3L TGIF1 TGM5 THBD THBS1 THBS4 THEMIS2 TIFA TIMELESS TIMP1 TK1 TKTL1 TLL1 TLR1 TLR2 TLR8 TLX1 TM4SF1 TM7SF2 TMBIM1 TMC3 TMEM100 TMEM114 TMEM130 TMEM151B TMEM154 TMEM160 TMEM176A TMEM176B TMEM185B TMEM196 TMEM213 TMEM26 TMEM59L TMEM63C TMEM71 TMIGD2 TMPRSS7 TMSB15A TMT1B TNC TNFAIP2 TNFAIP3 TNFAIP6 TNFAIP8 TNFRSF10D TNFRSF11B TNFRSF12A TNFRSF19 TNFRSF9 TNFSF14 TNFSF8 TNK2 TNMD TNNC2 TNNI1 TNNI3 TNNT1 TNNT2 TNR TOP2A TOR4A TOX TP63 TP73 TPGS1 TPM4 TPPP2 TPRG1 TPSAB1 TPX2 TRABD2B TRAF5 TRAM2 TRAT1 TREM1 TREML4 TRH TRIB2 TRIM22 TRIM38 TRIM56 TRIM6 TRIM67 TRIP13 TROAP TRPM8 TSC22D4 TSHR TSPAN2 TSPAN7 TTC9B TTF2 TTK TTPA TTYH3 TUBA1C TUBA4A TUBB6 TUT1 TWIST1 TXLNB TXNRD2 TYMP UBASH3A UBE2C UBE2QL1 UBQLNL UBXN1 UBXN10 UCN UCN2 UGCG ULBP1 ULBP3 UNC13A UNC13C UNC5A UNC80 UPK2 UQCRB UROS USH1C USP27X UTS2 VAMP2 VASP VAV3 VCAM1 VCL VDR VEGFA VEPH1 VGLL2 VGLL3 VIM VIP VIPR2 VMP1 VNN1 VNN2 VRK2 VRTN VSIG4 VSNL1 VSTM2A VSTM2L VWA5B2 VWC2L WDHD1 WDR38 WDR62 WDR72 WDR86 WEE1 WFIKKN1 WNT10B WNT7B WSCD2 WWTR1 XAB2 XAF1 XCL1 XCL2 XG XKR7 XKR8 XRCC2 YAP1 YBEY YBX3 YJEFN3 YPEL4 ZBTB42 ZC3H11B ZC3H12A ZC3HAV1L ZDHHC22 ZFP36 ZFR2 ZGLP1 ZNF124 ZNF217 ZNF358 ZNF367 ZNF414 ZNF468 ZNF474 ZNF850 ZNF888 ZNHIT2 ZNRF4 ZSCAN1 ZSCAN10 ZWINT ZYG11A
